Paper: PMC13691498
Gene lists read by software from the paper's tables and supplementary files (Rummagene). Names were converted to human gene symbols, whatever the organism studied; row order is not kept.

Column: mmc3.xlsx-Sheet1-Unnamed_1
Genes (822): PTX4 UGT1A9 ATXN3 TNFRSF6B BCR AAAS PERM1 TRIM59 HECTD3 MICAL1 ARSB CASKIN2 CCDC66 TMC8 ADGRL4 NEK1 ACAN AASDH ANXA13 ATG2B ADAMTSL1 RBPJL FLNB CACHD1 PKDREJ KIF7 LRTM1 TBC1D24 TMPRSS3 BIN3 ZSCAN32 APOBEC3H KIF1B PRR7 WHRN MYH9 SYNM AGO2 MED12L TAF10 ATP6V0A2 UGT1A10 TRPM6 ARAP2 SLC60A2 CBX8 ITGB4 C6 MICALL2 MYO7A ATP5F1E ZNF169 CASP9 CDCA3 NOL3 UROD TNRC6C BNC2 CAPN1 CAPN11 CASTOR1 RAG1 BDP1 LUZP1 TLN2 USP36 PSORS1C1 CCDC178 WFS1 CD163L1 PLEKHA7 ABCA10 MALRD1 TSPEAR BRD2 BABAM1 CORO7 CAND2 AGT GP6 BOC CCDC88C ITPRID1 IGSF9B BEST3 NSMCE3 BGN ACTRT2 MEGF8 CAPN13 CACNA1D CLCNKA KATNIP ABHD12 PCDHA3 PARD3B BTNL2 AKAP12 ARHGEF39 HLA-B CSMD2 NMNAT1 MUC5AC ESPNL NUP210 NKAIN4 CATSPERE OR5V1 MAST3 CDH3 ESYT2 KIF5B PKD1L3 ACER3 CTU2 ATAD5 CCDC9 ARMCX4 TOGARAM2 ARSA ARSG RETREG1 PLEKHA3 ACOT4 ELAPOR1 SMC4 LRP4 CACNA1S ANKRD65 UBE2O TBC1D8 MROH2A ARHGEF3 PASK USHBP1 CABP5 KCNQ4 ATP7B GATA3 PCBD2 MYH14 TELO2 GPRIN2 ABCC12 CARD8 TNC AKAP9 CDH11 ALPK3 AAK1 A2M AK9 ADAM19 PSPH NRN1L CHD9 BORA BRWD1 CHD5 FGFR4 B4GALNT1 BLM PNPLA7 PCDHGA5 BTNL9 OLFM1 ATP12A CCDC154 ATP8B1 GPC1 CCT6B LSM2 NMBR PPAT EML6 IFT43 ACBD5 PDZD2 BMP1 ABCC10 CCDC50 ANKRD60 BLK ABCB6 ACE CD68 CCDC183 MUC19 SBF1 ALG11 PCDHA13 AKAP3 KIF19 APCDD1 OR51B5 ANKLE1 ATG16L1 C1QTNF1 ADGRA1 ACIN1 CCDC27 ADGB PCDHA5 CCDC102B RAG2 PITRM1 COL4A4 ABCD4 PCDHGB6 AP3D1 DBN1 ASTN1 LRTM3 GPI PSMC1 RPS12 PCDHGB3 ANKRD61 CCDC7 QTGAL PTPRS SPOCK1 SYTL2 MDC1 ADGRV1 HFM1 CDSN SEMA3D CDH12 ANKRD27 ARHGAP26 B3GALT5 ANKRD24 ATP13A4 ABO PCDHGB4 AHI1 COL27A1 CD4 CCT5 CCDC88B ANO3 LAMC3 MTHFR MAP1A GOLGB1 ALK BRDT OR51F1 HLA-DPA1 BCAM ATP13A5 SPHK1 PCDHA9 DDX39B TRMT9B APOL3 MSH6 BCO1 BICDL2 CCDC15 ANOS1 ATP2C2 BCL9L SORL1 ANKRD33B OR6N1 CACNA1H PCDHA8 ACTN3 GSDME AKNAD1 ADGRF3 BPIFB4 LGALS8 APBA3 ATP8A2 ADCY3 PLXNB3 CA6 CEP170B HKDC1 CCPG1 ANK1 FLII PLEKHN1 GRIFIN CELSR3 TECTA CCDC61 ARHGEF11 SSUH2 VCL CAPN12 ASCC3 ATF7IP2 DOCK6 TAS2R14 PFKP OTOF TIMCC KIRREL2 CAMTA1 SPPL2C GUSB SGSH ANKUB1 EYS KANSL1 TBC1D10A TMEM132E ARHGEF28 APOL4 HMCN2 PCDHA11 ACADS TCTN1 CACNA2D3 LGI4 ADRB2 CACNA1I BTBD8 PHRF1 ABCB5 ITGA2 SVIL CARMIL2 HSPA1A WDR19 NALF1 AKR1C8 PCDHGA3 MMP26 PLD2 COL24A1 SNED1 ANKRD30A ANK2 ATG4B ENTREP2 KDM6A BCL2A1 AARS1 PCDHA12 BRAT1 TPST1 SOS2 KIF20B BAHCC1 PSD4 CCDC198 CACTIN LAMB1 SPG11 PCDHGA9 WDR87 HBG2 SLC29A3 SPINK5 BNIP2 APBB2 LZTR1 IFTAP ABCC8 SPEN APOE APRT DENND4B PRKCB ADAMTS13 CDK10 CARD14 ACTR8 CCDC40 ATP6V0A4 FGD6 AFDN BANK1 AFAP1 HVCN1 CENPF ABHD15 ALDH1A2 APOM RBM28 ARFGEF3 AGL LLGL1 BRIP1 APLP1 TOM1L2 ARFGAP2 ANKS3 ARHGEF40 MAPDA ARHGAP22 HEATR1 SLC18B1 PCDHA10 FASN BCL6 ADGRG6 ARAP1 CLHC1 CDH17 TRIP11 FRMD4A C2CD2 BOD1L1 ABTB3 AEN SERPINB11 ANGPT2 BTN1A1 PRPSAP1 TSC2 PARP4 C3 CCND1 PCDHGB5 APBB3 COL6A5 UMPS ATP2A3 ADAM12 FGF21 APOL1 MYO7B CNGB1 C1QTNF5 ACD TSC1 BTD OTOGL ADGRD2 PCDHGB1 ADGRG1 MUC12 TNF RTEL1 ARHGAP28 DCHS1 CACNA1E STARD9 ALX4 CDH2 CDC42BPG LYSMD4 TMEM94 ATXN7 IRF2BPL ADGRG4 FBXL8 CABLES2 CAPN9 MUC4 CD151 ADAM15 THBS4 FBXL18 AMH CD109 MTCL1 ACYP1 CCDC38 ACADVL GRIN3B CARMIL1 OR12D2 KLHDC4 GJE1 RTN4 ANKK1 ITPR3 CCHCR1 SCN9A PCDHA7 HTT ADAMTS20 SPMAP2L F2 HSF4 ADAMTS14 SLC26A9 CENPP HARS1 CDK5RAP2 LAMC1 ADAMTS8 CCDC33 ANHX PTPRQ AKAP6 NID1 ARRDC4 ZNF185 CCDC69 CARD9 ARHGAP45 PCDHGA6 AKNA NRAP ANO7 ABCA2 TMPRSS15 A2ML1 CARD19 ATP2A1 ADAMTS17 ABCC2 KANK1 CD6 BTBD16 CATSPER4 ACSS1 SMARCA2 CCDC187 ANKRD33 KLF14 HLA-DPB1 ALDH4A1 PCDHA2 CCL25 TICRR PFKL AP2A2 ABI3BP KIAA1210 TBC1D9B ARHGAP8 ADAM10 NCAPH2 NPHS1 GLI2 TENM3 ALOX12 AGRN KIF16B ZNF778 TBC1D7 CD163 ARNT2 ACSF3 SERPINI2 EFHB IFNG IDUA HDAC3 CCDC169 KDM6B UGT1A8 CCDC78 CBLN3 ALS2 CAVIN3 EGF INPP5A CADM1 SFI1 OR8U1 SLC27A5 BAIAP2L2 CAPN14 TNRC18 NCOR2 CAV3 CFAP299 SLX4 SLC25A47 A4GALT CFAP46 PCDH9 ARHGEF16 BRMS1 B4GALNT2 ITGA6 CD5 ATP11A CD99 B3GNT8 CDHR5 CCDC171 ATP1A4 UGT1A7 BAZ1A COL11A2 ART1 ATG9A MYO9B CBR1 ATP2A2 SPATA24 ANKRD6 AKAP17A BIRC7 ATP13A2 CCDC110 ACTN2 CAPRIN2 ALDH16A1 ANKRD31 TLR1 CCSER1 ACP3 ACAT2 ARHGAP12 ANO9 MROH2B CDC20B ARPP21 ABCA12 PIGQ ARFGAP3 ALOX15B GPSM2 ATM MAPT HBE1 MSH3 MYO5C SLC9A5 PCDHA1 BRICD5 CATSPER3 ABHD16A CCDC18 FGFR3 GRM6 NDRG2 TSPOAP1 CCDC39 DCAF17 HAGHL CAMK1G MSLN LTN1 CCDC90B THADA TBX1 HOXA3 ZC3H12D TAOK2 TMC1 MAGI1 AXDND1 LTBP2 PRH1 SHOC1 ART4 IGFN1 ABCC11 ASB2 IRF7 SIGLEC1 ATP1B1 PCDHGA4 IFT140 CCDC157 AHRR CAPG ESR2 SLC6A19 ANKEF1 C1QTNF12 NID2 DOCK10 USP49 ADAM8 CD44 CDHR1 ASTN2 ANO1 PROB1 BPIFC AOPEP SAXO5 ADAMTS2 ORAI1 FNDC1 ACACB ARFRP1 ARHGEF18 ACTN4 LRP5 CRACD CACNA1C ARAP3 ADH4 ADAMTS18 VCAN TMPRSS9 ATP5MJ AGXT2 TMIE DNAH6 BUD23 ARHGAP33 MAGEA10 PPP1CC PPL AKR1C3 CDHR2 TRIM5 ADGRA3 MICA WDR18 BICD1 LRRC63 ADAMTS1 OR9G1 PCDHA4 FHOD1 IL31RA GAD2 CDC42EP5 HEG1 MROH5 APMAP ZNF568 ABCC5 MYBPC2 DCHS2 AGBL1 NAV2 ALPK2 MATN4 COCH SON CARMIL3 OPTC ABCC4 TRPM4 GTF2H4 PCDHGA2 SLC9C1 ADA CCNT2 EDC4 ATP9B SLC6A7 PCDHGB2 AHSG ALOXE3 CCDC146 FUT1 KIAA1614 TMEM259 ATF7IP MBL2 PRKDC ALPK1 QRICH2 A4GNT ASAH1 CCDC77 TARBP1 PKD1L2 INTS1 CCDC92 CABIN1 DPT ADAMTS16 ADGRL3 ANKS1B CDCP1 CCDC107 SORBS1 ABCC3 IFT122 PCDHGA8 ACAP3 MCM8 ABCB1 AXIN1 TRMT6 ASIC4 CALHM1 TMEM132A PCDHGA7 AGAP1 APOBR AGMAT VARS2 TBX2 ABCC6 SEC16A SLC26A6 B4GALNT4 IL2 HOOK2 CCAR2 CLCA2 ARHGEF25 CEP290 CD207 TTC21B PCDHA6 PCARE MYO6 CASP8 DDX60L CPAP TDRD3 BAG6 BNIP5 BCKDHA CDH6 LPO NWD1 ADAMTSL3 CCDC60 SPATA13 PCDHGA1 SRPK3 CCDC170 AREL1 ANKRD11 CCDC30 AMPH LMTK1 HIVEP3 TBCD

Column: mmc4.xlsx-Sheet1-Unnamed_1
Genes (837): LRRC2 MEGF8 INTU HECTD4 SNAPC4 PARP4 TTC6 COL4A1 ERAP1 UMODL1 ZNF687 SCRIB ARMCX4 KLC4 MUC22 ARHGEF28 TDRD15 GMCL2 IL18R1 COL11A2 HAP1 CEP192 COL24A1 OBSL1 ZNF473 TMIE MROH1 VMAC PPP4R2 DNAH6 CEP350 PCSK5 LAMB1 CCDC146 TTC21B CRB2 NAV2 ANTKMT NOTCH1 CRYBG3 IFT140 HEG1 DDX60L PCDHGB5 ERAP2 PRAG1 GPS1 RPS6KA2 LRP4 MAGEL2 MYO1A FGFR3 NID1 ADAMTS3 PFKP KDM4B KRT40 PTX4 LRTM3 IFT122 VARS2 FHIP2B NRTN LGI4 URB1 RANBP3 TENM3 TMPRSS9 LRGUK STAT2 NOM1 ITGA2 SLC2A6 TJP3 CTBP2 NCKAP5 JPH3 CDHR5 SYCP2 FN1 CDKL1 WFS1 ZNF214 SNTG2 AKAP17A LMF1 SDAD1 MALRD1 ZNF519 COL4A2 PCDHGB3 MTRR ABCA12 AKAP12 FBRSL1 PCDHGA3 ITGB4 SLC29A3 ALK LRRK1 IQGAP2 AFAP1 KIF13A IQGAP3 DNMBP HLA-DPB1 MYO9B SMPD2 FUT6 WDR87 TLR1 ABCC3 IRF7 GJB2 TBC1D7 MUC6 HGS FXYD3 KANK1 LAMC3 GARIN5B TICRR COCH A2ML1 WDR19 PALM3 INTS1 ETAA1 IL33R OR51B2 GPR162 SBF1 MBL2 EPHA10 VCAN VWDE OR52H1 WNK2 PCDHGB7 CNR2 KTN1 PFKL CACNA1A CROCC HMX1 PRKDC ACSF3 ESR2 SCAF1 PCDHGA5 AP5Z1 MAML2 IQCN PKDREJ CYB5R3 PRKD1 LAMA4 HSPA1A NACC2 GEN1 MUS81 SERF2 ITGA6 CLASRP SORCS2 BLTP3A MARCHF11 RRP12 FYCO1 SLCO1B1 TIMCC PFKFB3 CFL1 SPINK5 BRAT1 XAF1 ZFPM1 PITRM1 BRD4 MDC1 MCF2L PHOSPHO1 LRRC56 ALDH16A1 TRIOBP MBD4 NLRP8 PLEKHG3 COX6B2 RSBN1 TSBP1 NOL3 BEST3 OR8U1 HMGCL PCDHA3 SLC7A7 NIPAL1 PCDHA6 SVIL SUSD3 GNG7 HNF1A ESPNL PRRC2A PTPRS NKAIN4 SLC38A7 WDR81 PRSS16 ZZEF1 TRAF7 ZRANB3 GUSB MMP26 YAP1 TNS1 NDUFA11 LAMB4 CEMIP GEMIN4 USP29 ALPK1 SPPL2B RGS12 PTPRN2 PBX1 CRYBG2 ICAM4 ZNF568 KRT32 FLNB PTPN13 SLC9A3 ZNF721 MSH2 NQO1 PIGX TRPM8 KIR2DS4 FLII DLX5 TRMT9B PCDHGA6 MUC19 DHX37 MSH6 DVL2 ZNF107 SOS2 NUP210 CASP9 CRACD ZNF235 USHBP1 SHARPIN TRIP11 NEK1 FBLN2 TMPRSS3 HKDC1 TPSG1 LRCH2 DTHD1 UTP6 NMNAT1 ITGAE NHSL1 MOV10L1 HLA-DQB1 TMEM184A PRH1 DMKN MIMS2 CNOT1 KCNQ4 ELOA BOD1L1 PTPRB SORL1 MYCBP2 GPC1 RAET1E IGSF10 SPPL2C GP6 ZNF215 TRIM5 IFNG ATP2C2 FNDC1 TCP1 TOGARAM2 SLFN13 EYA4 SLC12A7 SFI1 GLB1 HFM1 TNRC6C PKD1L2 AKAP9 GTSE1 AAK1 SACK1H UGT1A10 S100Z NUMBL MYO1G STON1 SNED1 COL6A2 TBC1D24 TAS2R14 SH3PXD2B ZBBX MATCAP1 OR4A16 MROH2B ECEL1 AXIN1 HPS4 DPRX DENND4C CRMP1 GSR DOCK6 IFT172 MYCBPAP TRPM4 NUP205 MICAL2 SPAG17 AK9 SEMA3D IL27 PLXND1 ITPR2 DOCK1 PCDHGA1 COL4A4 PRICKLE1 HAGHL PI4KB GPRIN2 CTSF LPIN1 ELAPOR1 AKNAD1 LILRB4 CHIA ZNF280A MYH14 YARS2 CACNA1G BSND ACSM3 PCDHA7 ZFP36L2 OTOGL TMEM259 PCARE PCDHGA10 WDR35 HMCN2 CFHR5 ABCA10 LRRK2 SPEG CORO7 MBP TSPOAP1 CPAP ANKRD6 LMNTD2 CFAP61 PCDHA11 MCPH1 WDR36 NRROS UGT1A9 CIB1 KNDC1 CD96 DNM1L DPT MUC4 DNAH12 CFAP74 SETD4 ELL3 CFAP47 ATN1 EIF2AK4 SIGLEC1 BSG ADAD2 IGSF1 POLR1E ADGRV1 MAP1A MYLK MTARC2 DNAJC12 ATAD5 HLA-DRB1 HLA-DPA1 ZNF142 CEP131 SPATA22 VCF1 MROH5 CYP4F12 CABIN1 DCLRE1C CTU2 KIF16B APOL4 SLC17A2 PATJ ABCB5 POLQ PCDHGA4 CATSPER1 ZIM3 TBX1 IGF2R RTP5 GPRC5A EDNRB EML6 AQP4 CCDC83 CFTR TRAPPC2L ARHGEF4 IGSF9B MYH9 ZNF85 ANK1 WDR7 SORBS1 TAS2R20 ADH4 GRIN3B ANKRD24 MYO1C COBL EFCAB12 TLCD3A ABI3 SLC22A24 SOX21 UGT1A7 SLC45A4 PKP3 TENM4 KIAA0753 PCDHA13 ABCA2 DHCR7 ABCC12 BCORL1 KIFC1 ADCY10 PDIA3 PRPF18 BLK FMN1 IL23A IL17REL PCDHA8 TBCD PPP1R15A KDM6B GOLGB1 MAPT PLEKHA7 NIN MMRN2 PTPMT1 CFAP46 DCHS2 LARS1 COQ8B PLEKHN1 WNK1 LYRM2 TPO SLC1A5 MYO7A DNAJC16 QRICH2 MICAL1 OR6C65 PLA2G2D SKIC3 SEC24C DACT2 SEC16B COL6A5 MYOM3 MUC5AC EPB41L4A VCL CLCNKA DUS3L DEF8 HOOK2 CEP164 IL2 CCHCR1 OTOF LY75 OR4L1 CBR1 PSD4 MAN1B1 ACAN ABHD12 NAA80 PKD1L3 ARHGEF18 WDFY4 RYR2 PCDHA9 PERM1 IGFN1 SPTB PLEKHG2 ABCA8 MED12L TLR10 ARHGAP31 LRRC27 STARD9 ZNF880 TMEM132A JSRP1 EBLN2 ABI3BP MYO6 TSC2 CFAP97 IFNL4 APC2 LLGL1 APOE RADIL NHEJ1 PIKFYVE TPP1 STRC RAPH1 NLRP4 ESYT1 MYO3A KCP IGHMBP2 NRAP CEP290 PCDHGA7 SLC47A1 CEACAM5 PSMD13 GSDME DCAF17 PEAR1 LMTK2 MAP4K2 TACC3 ABCB6 ECT2L DOCK10 GALNS ARAP2 MSH3 CCDC78 ARSI ABO FANCM RIF1 OR5V1 TSPEAR SHOC1 MTHFR NUP88 PCDHA1 MYH7B APOBR FAM149A ABI2 CENPF BHLHA15 PCDHA5 HLA-B PIANP BIRC6 CPXM2 DENND3 ITPR3 EYS SPTA1 GSK3B F2 SYCE1 SPTBN4 LTBP2 ADAM18 NLRP13 THBS4 LSAMP PSORS1C1 TRAPPC12 AKAP3 KIF1B BRD1 SPRED3 AMH PTCHD3 SDK2 GLI2 ADGRG4 ZNF778 R3HCC1L KIAA1549 PPP2R3B IFT74 CSMD2 MINAR1 PLA2G4E TOP1MT NAAA BCL6 NLRP5 ICAM5 SBNO2 PHF2 SCLY MFSD1 PARD3B SEMA4B FOXK2 VWA5A SELENOO XRCC6 TLN2 IL27RA ATG2B VRK3 WHRN GNB5 PTK2B GMIP ANKMY1 PDSS1 HIVEP3 MROH2A CD248 CACFD1 ARHGAP45 NID2 PCDHGB2 GLYR1 MLH1 TOP3A HDAC3 PCDHGA11 XRCC4 COL27A1 TSC1 TECPR1 LRRC15 GATA3 COL18A1 SLC6A7 PALLD PCDHA12 TLE3 DRC4 PSMC1 LAMC1 RBM19 ABCC6 SON TRIM66 TCF19 PCDHA2 LVRN ROGDI ANTXRL SREBF1 CCDC88C MPDZ SCART1 CELF1 PIGQ CEP170B DNAAF5 SEC16A ST14 ATP10B COL5A3 CAPG HYAL3 MRNIP ALPK2 CA6 LYSMD4 F2RL2 C3 GNAS ZBTB10 ACACB DNAAF1 BTNL2 IDUA FHAD1 CRACR2B INTS11 DTNA WDR11 TMC1 DISP3 OR9G1 CCDC110 DDX39B PRDM2 KLHDC4 ZNF831 RGS3 UBXN8 DMAC2L DAAM2 PCDHGA2 MAP2K3 BDP1 PLD4 LYST MYH3 PCDHA4 CDH26 PRKCB CDYL2 TNXB DNAI7 PLD2 KANK4 HERC1 EXOC3 PPHLN1 ZCCHC14 PCDHGA8 MTCL1 LINS1 PRR22 LGALS8 ANKS3 PCDHA10 CDC42BPG CPAMD8 MYBPC2 KIF26A TRIO L1TD1 HEATR1 PCDHGB1 DGKQ GPR50 GSDMD PSORS1C2 OR51B6 CDSN GRM6 CACNA1S SLC44A2 CCDC60 ERICH1 CROCC2 TDRD9 DRC1 HTT NOTCH4 ZNF469 PCDHGA9 GJD3 TMEM198 MYO7B STK32C NEIL3 KIAA0586 DCHS1 THADA EXTL1 NDUFS3 ACTN3 TNF DBX2 PLEKHH1 SYTL2 PCDHGB6 EIF3H PHRF1 MYOM1 MX1 PCDHGB4 SCN10A UGT1A8 OR52B6 BAHCC1 CAPS CRYBG1 IFT43 GRIN3A FERMT1 TRPM3 USP36 GPSM2 NCOR2 HR RPAP1 FRMD4A RNF144A SERPINB11 TECTA GDPGP1 SNAP47 SPSB3 NLRC5 TNPO2 MCC CACNA1H TNRC18 IFNL3 ATXN3 TNC SLC4A3

Column: mmc5.xlsx-Sheet1-Unnamed_2
Genes (325): GPRIN2 TNF PCDHA8 ABCA2 TBC1D24 ABCC12 GSDME TICRR ARAP2 PLD2 TLN2 MEGF8 IRF7 TRPM4 PFKP COL24A1 ARMCX4 TOGARAM2 CCDC88C OR5V1 AK9 TMC1 IFT43 NID1 SEMA3D USHBP1 SORL1 DNAH6 CAPG TMEM259 ITGB4 WFS1 LAMC3 LTBP2 ALPK1 IL2 LRTM3 TENM3 BDP1 F2 C3 SORBS1 PERM1 PIGQ NAV2 LGI4 ALK TECTA PCDHGA3 PCDHA4 ABI3BP GUSB HIVEP3 PITRM1 PCDHGA9 GATA3 PRH1 PFKL PRKCB APOE ACSF3 TBC1D7 DCAF17 FGFR3 TMPRSS9 PTX4 SYTL2 CEP170B TNRC18 SIGLEC1 BCL6 ARHGEF18 AKAP3 KIF16B PCDHA5 VCAN NEK1 GRIN3B TLR1 ACTN3 ABCC6 PCDHGA1 ANKRD6 ALDH16A1 APOL4 ALPK2 SHOC1 PSD4 ATP2C2 WHRN LYSMD4 DOCK6 SON PCDHGA5 SFI1 CCDC78 LAMB1 PCDHGB1 INTS1 PARD3B MALRD1 PRKDC EYS IFT122 CPAP PCDHA10 COL6A5 PCDHA1 CCDC110 PSMC1 PCDHA6 HDAC3 HAGHL DOCK10 EML6 VCL MYO7A PCDHA3 IDUA PARP4 FLNB WDR19 ANKS3 MYH9 ABCA10 PSORS1C1 PCDHGA8 MUC19 PCDHGB2 UGT1A8 MYO6 SNED1 PCDHGA7 ATG2B LRP4 PCDHGB6 UGT1A10 ACACB SLC29A3 FLII BRAT1 LAMC1 PCDHGA4 NUP210 MYO9B TSC1 ACAN PCDHA12 TBCD AKNAD1 GP6 CCDC60 SVIL PCDHGA2 HEG1 NKAIN4 COL27A1 ADGRG4 GPSM2 GOLGB1 HSPA1A AMH ABCB5 GLI2 TAS2R14 TIMCC PHRF1 ITGA2 ATAD5 CACNA1H NOL3 COCH HLA-B PLEKHA7 BTNL2 AKAP12 MUC4 TNRC6C MTHFR MUC5AC ABCC3 OTOGL MROH5 BEST3 CABIN1 HLA-DPB1 GRM6 PKD1L3 ANK1 CSMD2 ANKRD24 CCHCR1 IGFN1 PCDHGA6 TNC CORO7 HMCN2 SLC6A7 DPT MROH2B SBF1 CRACD TTC21B CDHR5 MAP1A MSH6 LLGL1 ZNF778 SPPL2C TSPEAR IFNG SERPINB11 MDC1 NRAP PCDHGB4 MROH2A DDX39B KIF1B ITGA6 FNDC1 HKDC1 AKAP9 OR8U1 ITPR3 THADA TRIP11 ARHGEF28 CASP9 CLCNKA DCHS1 LGALS8 PKDREJ BOD1L1 MYBPC2 ADGRV1 HOOK2 FRMD4A IFT140 PCDHGB5 STARD9 TMPRSS3 IGSF9B CFAP46 CDSN PCDHA7 PCDHA9 UGT1A9 TBX1 DCHS2 BAHCC1 KDM6B TSPOAP1 HEATR1 QRICH2 PTPRS CEP290 TMIE CTU2 MAPT MICAL1 ADH4 AXIN1 ABHD12 CA6 APOBR KANK1 HLA-DPA1 OTOF PCARE DDX60L PCDHA11 USP36 ATXN3 PCDHA13 PKD1L2 HFM1 AFAP1 HTT ABCB6 ESPNL KLHDC4 MYO7B MBL2 BLK CACNA1S CBR1 CENPF MTCL1 PCDHA2 NID2 ARHGAP45 CCDC146 KCNQ4 MED12L NCOR2 ESR2 THBS4 TSC2 AAK1 TRMT9B NMNAT1 COL4A4 A2ML1 ZNF568 COL11A2 MYH14 WDR87 PCDHGB3 MMP26 AKAP17A ABCA12 SPINK5 GPC1 MSH3 TMEM132A SOS2 PLEKHN1 UGT1A7 ELAPOR1 SEC16A CDC42BPG OR9G1 ABO TRIM5 VARS2

Column: mmc6.xlsx-Sheet1-Unnamed_4
Genes (919): GAR1 CCDC66 LRRIQ4 GSG1 TBC1D4 ASCL2 SPATA2L TRIOBP BRCA1 AMIGO3 ADAMTS16 FYB2 NFIL3 LPL MEP1A JAKMIP3 CIDEC UTY LASP1 UNC93A LGI3 EPHA10 GARIN5B PKNOX2 SLIT1 IDI2 ISYNA1 ERMP1 LIN7A ARPC4 SCNN1A SLFN13 ZNF16 PRPF18 HLA-DPA1 FER1L5 CAST PFKM PCDHB6 ABCC12 SREK1 POGLUT2 MTUS1 CHML LYSMD1 ESRP2 DHX15 HPN DTWD1 HFM1 AARS1 STYXL2 ASB2 GRTP1 TIGAR NDRG4 GALNT8 CELSR1 CYP2F1 CIMAP2 SPATA31E1 METTL27 CASP12 PANK4 SLC4A2 DNAJC12 CHRNB1 FIGN GOLGA4 PCDHB4 AXIN1 TMEM151B BAIAP3 DENND4C ZNF213 MRPS34 UBR2 TRIM27 AMPD1 CSHL1 TRAPPC2L BRIP1 PRKAA2 DMGDH ZNF296 TMEM232 ZNF341 PAN2 MIEN1 BOLL TGOLN2 GSDMD CFAP100 MINK1 DAAM1 CDK5RAP3 KRT76 TMC6 USH2A TGFBI PIH1D2 TMEM168 INTS1 GSE1 OR11H6 C19orf33 EEF1D PIK3CG CROCC RGL3 STAB2 CAPN8 SOX13 SLC25A36 ADCY5 KIAA2012 BACH1 TSPAN11 CLCN1 PLPPR3 SOX1 HADHA KBTBD11 OR5M11 EEF1AKMT2 F5 CIB3 MICAL1 RGP1 MAML2 NAPRT PIF1 CRYGA TCTN1 TNNI3K CNTLN ATP8A1 DDX55 KANK1 ASCC3 TECTA ATXN7L2 MROH2A CLEC7A FABP7 ARL11 DPYSL4 TSSK4 TARS1 CEP131 AHNAK GFI1B USP9Y SERPINE2 COA8 ZNF766 NEK10 TXNRD2 MCTP2 ALDH16A1 HIRA TUBB3 FXYD3 ADGRV1 TPSG1 SLC2A4RG CCDC136 TMOD4 SCN9A IL6 CHPF GRK5 SLC38A11 ALG3 PKD1L3 LRP8 MLPH RAB25 UFSP1 GNS MSH6 EXOC2 TRPM1 MTERF3 APTX DYNLT2 MMP20 CPN2 ZNF599 NUDT19 SYCP2L ENTPD6 ADGRF1 ARFRP1 TIE1 DRC5 RASSF7 HKDC1 NME9 SIGLEC10 IFIH1 SLC14A2 MAGI1 SPG7 UBE4A TRAPPC6A RPS27L EFCAB13 KCNAB3 PTPRS KHDC3L SP100 NPRL2 C7 FAM110C CD1D SLC39A10 PDIA6 SSH2 ABCA9 ST3GAL4 DENND1C TMEM184A MARK4 PRKRA TNS3 GABRR3 THOC5 NLN C6orf132 LAD1 BCAS2 ALDH1A1 KCTD19 ID3 DNAAF3 GMFB APOF EFCAB8 GSG1L CEP104 ACOT11 DNAH7 LYSMD3 C14orf119 ERICH2 NMD3 USF2 RAD52 NT5C3B ARHGAP45 GBGT1 GPT2 TMEM67 KLC3 ZNF628 ARHGDIG SLC25A35 LRRC9 STAC2 FLG2 SEC16A DUSP1 ARL2 TROAP TEP1 CCDC25 UHRF1 AGAP2 SPSB3 MUC17 QPRT ZDHHC24 OR11A1 ORC4 ZMYND15 SLC39A5 ATP6V1H UNKL NME3 NABP2 AKR1E2 PLXNC1 KRT10 CDCA5 CCDC78 TFB1M PRRG2 IFI6 MYO15A RBM23 STAC3 COL4A2 CYB561D1 GAL3ST4 ERCC3 AGBL1 SAMSN1 LILRB4 SCYGR10 GOLGB1 LGALS8 MSH4 KIF19 TEX9 ACYP1 WBP4 LECT2 PIN4 OGG1 STAP2 SH3YL1 TUBB1 MAP4K5 ZSWIM5 BMX MLXIPL COL6A2 FECH BUB1B ITIH1 KRTAP4-5 BIVM NAV3 MAN1A1 SPNS3 CDHR5 TOP3A MAPK13 ENTPD2 SRPK1 DCHS2 VILL PINX1 RPL10 NUBP2 UGGT2 AGGF1 AMZ1 ZNF862 PDIA5 ELOVL5 PFKFB4 MICU2 IMMP1L TDG URM1 EIF3E NRAP BCCIP FUBP3 TSSK3 RERG ATP10A TLR5 CYB561D2 STXBP5 TPTE2 TMSB4X ENDOV RPL28 DRC11 MOK MYH13 GLIPR1 SRCIN1 PTPN7 NPHS1 UNC45A H2AC12 CDH16 CPXM2 ESR2 TEX14 HAL HRCT1 CD276 TRIM52 SEC63 TACR2 PUSL1 AZU1 BCR STOML3 DCDC2C RGS8 FLII CTSB SLC2A6 CDC20B PMM2 WDR25 RGS11 FAM171B SFPQ EMC2 LRIF1 DPH1 ABCA10 KCTD20 LCN6 MPHOSPH8 HYLS1 ZACN CHMP4A SBNO2 KDM6B H2BC12 NKPD1 TADA3 LRRC36 CCDC14 HPSE MYRFL SYNC ABITRAM TIAM1 HLCS NEXN METTL22 ASIC4 TAAR2 SPATA22 FAM234A UBXN6 HMGCL VWA3B SSH1 CES1 OTUD1 EMCN MKNK2 SH3RF2 MYO1F ADAM15 CCDC102B MORN1 TMEM115 TMEM62 BRAT1 TRAFD1 NAA38 RASSF4 AFG2A SERPINA12 MRPL27 LNP1 GJB5 CRB3 RCC1 TMEM198 TRPV3 EIF4G1 C8B CPSF1 PPP2R1A DNAH12 SPATA20 GAPDH SMIM12 HLTF ALB AFAP1L2 ALPK1 GIPR USP54 SURF6 NPC1L1 USP4 DNAAF4 KIF18A TFIP11 L2HGDH FAM234B SYNE2 NHERF1 MGST3 DEK RNF168 POLR3B KRT16 SLC23A2 IDO2 PER3 FIBCD1 SCAPER KRABD5 SH3TC2 PPFIA1 RECQL5 SMTN TPRN SPRED3 EFCAB5 DTNB MN1 HK1 OTULINL PPP1R12C FBRSL1 PPEF2 OTOP3 ITGA5 ABCB6 LACTBL1 CFAP144 PTK2B ULK1 NELFE GLYATL3 STARD6 SDR42E1 OVCH1 AKAP3 CDK5R2 MC1R TOP1MT NCAPD2 CFHR5 EXOC7 TIAM2 MGAT4D LIFR XAF1 MUC16 TMC3 CCNDBP1 RAP1GAP BLK HUS1 ERAP2 ATF1 PDIA2 L3MBTL4 TMEM88 MKLN1 ETS2 CHIA CDK18 MRNIP HTR3E LY75 MNAT1 EXOC1 FAM227A DCP1B GCA CIROP PSMD8 MERTK TRPM4 CIBAR1 HEATR5A LZTR1 MAST4 RNF167 ACTR1B DHX32 HDC MYOCOS ZDHHC12 SH2D3A MUC19 ACY1 FNDC1 PCNT ARHGEF19 KDM4B EPOR EHHADH FLYWCH1 RANGRF RAD51C MYOC MFGE8 GARIN5A AGPAT3 TRMT2A ASZ1 RFT1 FCHSD1 UROD ANKRD40CL METTL17 BTNL2 DNAH11 SCRT1 ENTPD4 PABPN1L S100P PA2G4 SUN5 TRIM7 ACTR8 CYP39A1 RCBTB1 PIGQ FAM187B ANGEL1 DMRT2 CLK1 SUCNR1 FASTKD5 ANKDD1B SMG9 ACIN1 ELP1 MYO5B LILRB5 REG4 DUS3L ADAMTSL1 TBATA PKD1L2 ATPSCKMT PPM1B FOXN4 TBC1D5 CYP26C1 COL24A1 RAB3GAP1 LDLR MS4A2 NUCB2 SLA2 MYO7B DPYS NKAP NIN DDX39B MSR1 FUZ OSGEPL1 VGLL2 ASCL5 GLI2 EXOC3L1 SCNN1D SYNE1 GDI2 FAM240A CEP72 TRIM44 MOB1A GNAS ARAP1 EGLN1 TFR2 CD38 CCDC73 AGFG2 PGPEP1L C11orf16 ADPGK MLX PLD3 TTC4 TCAP DNAH17 NSMF CENPC ANAPC7 SYCE1 PCDHA5 GPX3 ATP8A2 CFAP298 SI SCIMP WDR73 NLRC3 IFNGR1 MMP9 PNPLA2 ZFYVE27 ATP12A SH3RF1 ANO7 B4GALNT1 SUPT20H IRS2 SKA3 MINDY3 USP34 PRSS21 SPEF2 ABCD4 ALDH4A1 RAD17 CTSD FMO2 ANO4 PDE5A PLCD3 RSF1 GALR2 C17orf107 KIF4B EBNA1BP2 MSH2 PDGFRA ENPEP PNLIPRP1 TIMELESS ZNF875 PSCA C18orf54 YIPF1 ASB15 MMP7 PAK6 NCDN SLCO4A1 BLTP3A SLC13A5 MYOM2 OR10C1 FN3K MET AKAP1 C22orf39 UGT2A2 HID1 LCN10 KLF4 GRM6 SLC6A2 ACSM4 CARHSP1 KCP CCDC170 PDZRN3 NTN3 UGT2A1 COXFA4L2 NUP210 PRSS27 DNAH9 ENPP3 ATP1A1 SPON2 KAT2B C7orf25 OBSCN MYO3A ITGA2 FBXL12 ATP13A5 DAOA HTT SCYGR3 CSNK1A1 MRPL20 GTPBP4 SLC26A8 SETSIP JKAMP ZNF215 DNHD1 FASTKD1 CCT2 FAXDC2 SDHAF2 IPO4 UTP20 DPYD HDDC3 ANKRD24 SCNM1 TAGLN RAB3IP TXNL1 HECTD3 IMPACT TUBE1 ODAD1 KRT80 MGAM2 NAALAD2 TLCD3A ADAMTS9 TRIM63 YBEY RNF215 PDE9A TMEM108 HEATR4 FETUB MRPL18 DDX20 TULP1 C4orf33 NR3C2 DDX60L MRPL57 NEFL NHLRC2 TRIM5 RNF20 JRK CYB5D1 SLC52A2 ZNF233 TXLNB CASP10 ZAN FBXO7 MCM3AP LRWD1 LRP3 HMGB4 B3GALNT2 NUAK1 ASCL3 OR2V1 TCP1 PNISR CRYAB IL36RN ZC3HAV1L MAK ACAT1 IGFALS TAF1C OTOF SPRN MDP1 VPS13B PROSER1 GPR78 NPFFR1 ATG4C DDX24 ST8SIA5 RPUSD1 SLC25A23 ADGRL1 RSRC1 MAP4 KRT83 PCBD1 CMIP TCF19 SYN1 PHAF1 EEPD1 CCNB1IP1 DNAAF8 GJB4 FAM117B GGN EPPIN FAM131B VWC2L TENM3 DMKN SGPL1 GTF3C6 PHACTR1 IMPG1 EMC10 ZNF212 OR4C16 LRRC4B CDON PLCD4 GLE1 SLC24A2 FSD1 DBX1 DCLRE1A CPNE2 ACVR1 MATCAP1 FLOT1 FAM81B ACD CDC7 FADS6 SNX19 FGFR4 PAPLN MUC4 RUFY3 ARHGEF28 SUSD1 IRAG1 PCARE PHOSPHO1 POU5F2 DYTN L3MBTL1 STK31 DDX54 ORC3 CFAP57 CHRNE BORA SOX9 SKIC8 EFR3B ATR PIBF1 TUFT1 CCDC90B SLC39A8 MAX SH3PXD2B SPINK5 NUCB1 LRIT1 MIGA1 SERPING1 MPPE1 EME2 APCDD1L SLC12A7 TMEM177 CTU2

Column: mmc7.xlsx-Sheet1-Unnamed_4
Genes (954): KRT73 ATG4D USP3 TOP3A PFKFB4 IMPA2 EPOR UBR2 SCN9A MMP9 TMEM126B MAP4K5 F12 SPG7 DHX15 SLC35F2 DAOA OPRM1 TLE3 NARS2 RNF167 LRWD1 KCNC4 SLC25A36 VWA5B1 PHLDB2 RNH1 EPN3 GGN TMED5 AR VEZT HCN1 POLB GDF3 RALGAPA1 DMXL2 PLA2G3 POU3F3 RAP1GAP NEXN SMYD4 LRRC36 C8orf34 SEPTIN7 NEK9 DEGS2 ANKRD18A CD36 ALDH2 CHRNA6 MATCAP2 NLRC3 MICU2 GTPBP10 UCP2 LCMT2 SLC13A5 MROH5 FNBP4 LAMC1 VWA2 CTSB LRRC45 CELSR1 SPRTN GBGT1 DPAGT1 HOXC4 CNFN LTC4S ZFX CDC42BPG GALNT14 CEP295 RPL10 DNAAF3 EVI5 FAT2 FAM167B TRPM3 ACVR1 FRMPD2 ABCA7 NHSL3 AFG2A ARHGEF19 EEF1AKMT3 ZGPAT BTNL2 KNSTRN JRK MCMDC2 ALG3 DNAH5 TMEM231 BCO2 STAMBPL1 KMO PDE4C MGAM2 NKD2 SKA3 TEX9 NAPRT HES6 ARHGAP32 CCDC78 C6 DGKD TMEM223 TTYH2 SMO RAX2 IRAG1 SHOC1 INSYN2B ZDHHC16 OXA1L SHISA2 VPS37A ZFYVE9 SLCO4A1 CD276 SELPLG FGFR4 BDH1 SLC27A3 RAD50 MSH2 LIG1 IBA57 ERMP1 SIRPB1 SLC45A3 FANCA NR1I2 SGK3 USP31 ZFYVE26 ELF1 MTO1 ACER1 QTGAL RGSL1 TRIM72 PIGQ ARAF ZNF540 ITPRIPL1 SPIDR RANBP1 SLC12A7 WDR26 CMTR2 PTPRZ1 FKBP5 CRYAB IP6K2 RBM4B PCDHB3 AZIN2 CTSD YARS2 C4orf50 DNAAF4 GRM4 WDR43 ARHGEF28 PMP2 CATSPERE MRPL1 TMEM116 C10orf67 MYO3A MANBAL DNAH11 SPINK5 AHNAK CYP26C1 TMEM232 MYO7B CFAP45 FHIP2A RGS2 CDKL3 MTMR2 MECR EPB41L2 IRF2BPL CHRNA5 L3MBTL1 MKLN1 WDR90 TNFRSF25 ANXA9 NCF2 RASAL2 BHLHE22 RIPK2 CC2D1B ABCA9 DTWD1 PFKM AK9 ELAPOR1 CFAP53 LARGE2 TCHHL1 GALNT10 ENTPD6 ZNF33A CCDC92 UHRF1 ANO7 RGP1 ESRP2 COL4A5 MC1R TNS1 MANF BAG4 ARL5B TNRC6C SOD2 ZNF254 TOX2 ASB14 FRAS1 FAM227A NR4A1 TNRC18 DIS3L NLRP12 NUP210 KLK2 HSPB1 TBC1D17 ALPK2 SMC6 PTK2 NUDT15 B4GALNT3 CCDC148 TIAM2 TMUB1 SPMAP2L TRIOBP SMS ALMS1 C7orf25 MAPK8IP3 DENND4A AP4M1 PLD3 DNHD1 NUDT13 PRSS12 PCNT VIRMA TDRD12 CHD5 SYNE1 ZNF486 COL4A3 PSTK PRPS1L1 ANKRD66 CKMT2 DNAH1 ZNF316 CNPY3 TRNP1 CDCA5 TECTA PCDHGB3 LGR4 TBC1D30 AP4B1 SPDL1 ZNF638 ATP12A SCIMP CNGB3 TNS3 INPP1 ROS1 TBL1X PIEZO2 ITPA FCHO2 SANBR COL10A1 NMD3 CASP9 PIGT SLC67A2 ARID1B CDH16 FGG KDM6B GMPPB MAST2 MATN4 KIF19 SAMD9 TCN1 SOBP DDX24 UTP20 CGAS FADS6 JAM3 C4orf54 CCNJL SLC9A4 ZNF391 CDK7 ENPP3 MGST3 TBL2 CEP95 SEC14L4 CXCR4 OR5M11 ZDHHC12 ZBTB17 MARCKS ZNF555 ACD ASB15 DUSP28 CAST ELAC1 CTDSP2 ZNF862 TBCE SEMA4F TCF12 LDHD NRAP MRPS22 ZFYVE27 POC5 APOE COG8 ZMYND19 HSPG2 CDK18 SRPK1 RAD21 ZFP36L2 OPA3 SIX5 GSAP BCAS4 TTN CCDC88A ABHD16A CCDC73 CLIC5 ZBED3 ZNF225 WDR41 ZNF711 KCTD20 SPATS1 PPCDC EIF4G3 PIK3R3 PIF1 NR3C2 DDR1 MYBPC2 OTUD5 PDE7A MPHOSPH9 TCTN1 GNRH2 SLC4A2 DMKN BEND4 ZNF775 NMRAL1 C17orf75 DCAF1 TMEM158 SPON2 UBC FBRSL1 ALDH4A1 CYTH4 ZNF451 RRP8 PIGR MAX UPK1A LRP2 DZIP3 CEP72 DAPK1 ATG16L2 ACKR5 NMU POLR3A DNAH14 MRPL27 GPRIN1 FFAR2 DDX39B FBXL12 HLA-DPA1 SSH1 ODAD1 RADIL CHP2 C19orf33 SIDT1 ZNF653 OR4C16 REL PCDHAC1 UNKL PTRH1 KCNA7 GPR78 CPAP SLC75A1 ADM KRT77 AVPR1A ITGB2 SLC6A2 SEMA6C LRRC31 P2RX5 EDEM1 VWA3B SYCP2 HAS1 KCTD19 GAD2 FAT3 LRP3 PINX1 MPST EEF1D NPHS1 MLST8 PCDH10 HRCT1 HYAL2 CAPN8 MMP7 C11orf42 SMTN HTATSF1 HDAC1 PTTG1 TRANK1 LY75 PANK4 ZFP14 PPIG TMSB4X RERG AP5Z1 ADGRA2 CNTNAP1 ARHGAP30 RP1 HOMER2 VNN1 ANKRD29 PPFIA1 NXF1 TP53BP2 DENND4B WNK4 GDE1 FBXO10 ZNF140 ANKRD24 MLLT3 ZNF134 PLXDC2 EVA1B NAV3 OTULINL CDHR1 TCIRG1 ELL CMIP CLSTN1 LNX1 PCDHGC5 DERL3 LILRB5 CPA6 MRS2 DDX47 NDRG4 ACY1 CEP57 OTUD1 KBTBD4 FOXA1 SPATA20 DDX41 MED19 CES2 TBC1D25 CNOT3 FOXN4 MED16 RHOT2 NOP56 PCDHA13 CLRN2 AARS2 BUB1B GPR160 DUSP1 HK3 SCNN1A PCDHB4 HS3ST4 CHMP2A CARS2 ZDHHC6 DHFR2 DDX20 ABCA2 MPDU1 PRSS27 SGK1 CACNA1H KLC1 HELZ C22orf39 FOXF2 ACAT2 LPAR2 ENTPD2 MLX ADAM15 ACAD10 SERPINA9 LSS TIMM8B CTPS1 TEX15 MGRN1 GPX3 MRPL54 PPP1R3E MON2 PHOSPHO1 SNX32 RPGRIP1L PNPLA2 MBIP DYNLT2 CSHL1 MCM9 PLIN5 FOXC2 AMHR2 WDR4 FUZ SDCCAG8 PHF20L1 HECTD3 PAXIP1 PKN3 DNAH7 PARP12 BRD4 KLK7 CCDC88B INTS4 MRPS15 FAM47C PTK7 ST3GAL4 NCOA1 SH2D3A ANKAR HLTF NUB1 CIT ADGRB3 MUCL3 ISYNA1 CNKSR1 PKD1L2 SPEG CHRNB1 NCAPG TMUB2 NOS1 METTL17 BEST1 MBLAC1 OBI1 GGTA1 IL4R RNF138 KNL1 CCDC117 METTL13 REXO1 WWC2 GCC2 NAA16 GALNT8 DMD ALPK1 MTMR3 EYS KDM5C NAT1 FECH ENAM SMC2 ABI3 RAD54L2 TAX1BP1 CYSRT1 ACAN IARS1 USP9Y MPC2 TMC3 OTOG MN1 PA2G4 ATP6V1H SIAH3 GPT2 MAP7 MSH3 ITPRID1 RHCG USF2 SPG11 SACM1L METTL3 ZNF579 OR2Y1 SYN2 TRPM8 AP5B1 TRIM45 MYH2 RAB3GAP1 LYL1 RPL28 TRIM5 ACYP1 WDR55 CFAP74 SERPING1 CFB ALDH16A1 PSMB6 HPS5 PAPSS2 H4C13 ROBO1 NECAB2 PUSL1 CD164L2 ZFP57 CARD14 RASSF4 LACTBL1 CCM2L RGS9 CDAN1 INPP5J MORN1 TXNRD2 TGOLN2 MAP2K7 BAIAP3 EFCAB5 TEX14 HOXB3 TGFBI KPNA3 ZNF768 LPO ELMO3 SOX13 S1PR3 TAGLN H2AC25 EPPIN PSMG4 ARHGAP23 OR12D2 PPP1R3D FCHSD1 GHR NALF2 NTN3 EFCAB13 TMCO4 CWC22 LAMA5 TEX30 RAD51AP2 FBXO7 HTR5A CLSPN DRC9 NAALADL1 CILP2 MED30 SBNO2 ETS2 ARFGEF3 CBR4 COL6A2 JAKMIP3 LNP1 PMPCB RNF17 BCR VWA3A CACFD1 RRP1 PARP15 RBL2 PABPC1 MCM3AP TPM2 CD68 PDRG1 USP33 IPO4 DENND4C TJP2 TRMT2A GRK4 DHX57 CDK20 TRAPPC11 HSPA9 MAP3K21 MPP7 MAVS ADGRA3 PLXNA2 CLK1 IGSF9B FAXDC2 NRIP3 ARSK CDKN1C C1QTNF2 CCDC43 CD1D PCDH15 PRPF40A NDUFA6 C1QTNF4 SAT2 STX1B CCPG1 GGNBP2 PIBF1 NIN UTP23 ATR ZEB2 CDC34 CRTAP DDI2 PIM2 PTPN6 UNC45B RGS8 PPP2R1A SYCE1 POLD2 TIE1 TBL3 GFER UBIAD1 HMX1 NCK1 SERAC1 RBKS KRABD5 LRP8 RAD17 PRDM8 R3HDM2 NEFL MRPL20 LRSAM1 LGALS8 SLC17A2 KNDC1 RAB3B ADAMTS8 SH3BP2 RGL2 MOK TSPEAR PTGDS IL26 MUC4 WDR86 RASSF7 ERAP2 PTGES2 ADSS1 TUBE1 DGKB GJB6 MLXIP MYO15A TTC6 SYNGR1 SACK1H YIPF1 KAT2B LAMP5 SUN2 SERINC1 HIRA EXOC3L4 ATP10A RSBN1L ZNF558 GRTP1 TEX2 ATP1A1 SETD5 SRSF11 KRT80 CHD1L ABCC2 SDE2 TMEM114 GRM6 MRPS7 ADAMTS5 ZNF175 CUBN ZNF732 MED15 GPSM2 INTS1 NELFE RASL10B ABCC8 MYOM1 KIAA1210 SLIT3 NCDN ITGA2 UGP2 GAB1 UFSP1 IQSEC1 PHETA1 PPIH MEPCE EMC1 DACH1 AKR1E2 UTY ZFHX3 SCAPER PHLDB1 ANK1 ERCC4 ZNF446 ZAN TLCD3A EXTL1 PLEKHG2 SUSD5 CFAP57 TOE1 UBE2V1 DBX1 TNNT2 VPS13C ENPEP SETSIP PKNOX2 PLXNC1 ZNF575 OR52E6 PODXL2 SAMSN1 FAM234B NLN SFR1 BRICD5 CSE1L KLB ANXA7 COQ4 SP100 KIF22 PSMB4 PLOD3 ZFAT WBP4 IL33 ACTL10 TUBB1 ORC3 ESR2 DNAH3 OIP5 MYRFL OR51D1 LMAN2 DOCK4 IGSF9 CCNB1IP1 APPL1 BLOC1S4 ERC1 AIF1 BASP1 KLF4 NAA30 FLOT1 ARHGAP1 HTR3E UBE4A SRRM5 GOLGA1 NUCB1 ITIH1 LECT2 STAB2 HEXB THADA SYN1 DHX37 KRT10 OSGEPL1 ANKRD40CL CHD9 CFAP119
